Paper: PMC4472471
Gene lists read by software from the paper's tables and supplementary files (Rummagene). Names were converted to human gene symbols, whatever the organism studied; row order is not kept.

Column: v1.xml-Table_1-Genes
Genes (11): EGFR, FGFR2, FBXO4, FGFR1, FBXW7, AKT2, BRAF, AKT3, FGFR3, FLT3, AKT1

Column: v1.xml-Table_1-Genes_1
Genes (15): JAK2, MAP2K2, KIT, PDGFRA, GNAQ, KRAS, TP53, MET, PIK3CA, PTPN11, SOS1, NRAS, HRAS, MAP2K1, RET
